Paper: PMC5877810
Source: Rummagene, which extracts columns of genes from supplementary tables. Genes are given as human symbols even where the study used another organism, and not in the table's order.

Column: nihms949547.nxml--Gene
Caption: IL6, IL7, CXCL8, TNFSF10 and TNFSF13B showed 2-fold or more upregulation (Fig. 6A and **Table 3**)  Upregulated genes (≥ 2.0 fold) after H2O2 treatmentCSF1CXCL11CXCL1TNFSF10IL23ATNFSF13BIL7IL11CSF3IL6TNFRSF11BCXCL8
Genes (32): C3, IL7, MMP9, C2, CXCL1, IL1B, CXCL12, IL6, BEST1, CFH, MERTK, POU5F1, VEGFA, LIPC, TIMP1, IL23A, NANOG, ABCA4, TNFSF10, TGFB2, CCL2, MITF, GAPDH, TIMP3, APOE, C5, SERPINA3, IL11, SOX2, RPE65, CXCL8, PAX6

Column: nihms949547.nxml--Symbols
Genes (12): CXCL8, TNFRSF11B, IL11, IL23A, CSF3, CSF1, TNFSF10, TNFSF13B, IL7, IL6, CXCL11, CXCL1
